Source: Rummagene, which extracts columns of genes from supplementary tables. Genes are given as human symbols even where the study used another organism, and not in the table's order.

Genes (37): ADAMTS10, PDGFRB, SMAD4, SLC25A24, PAH, ANTXR1, GNPTAB, ASAH1, UROD, ATM, FAM111B, GPNMB, ERCC8, KCNH1, LEMD3, MMP2, UROS, LTBP3, GNPTG, KCNJ6, LBR, MMP14, LMNA, ADAMTS17, PRKAR1A, RECQL4, POLD1, PSMB8, IDUA, SLC29A3, ADAMTSL2, HPGD, FBN1, BANF1, WRN, SH3PXD2B, FGFR3
Column: 12969_2020_Article_466.nxml--Gene
Caption: We present the case of a **1**  Monogenic disorders with a scleroderma-like phenotype. The clinical features have been summarised as described by the Online Mendelian Inheritance in Man (OMIM) [28] and Genetics Home Reference databases [29]LMNAWRNRECQL4POLD1BANF1KCNJ6SLC25A24ERCC8ATMSMAD4FBN1SLC29A3LBRPSMB8GNPTGIDUAKCNH1LEMD3ANTXR1FGFR3MAP 3 K7PDGFRBASAH1GPNMBPRKAR1AURODPAHUROSMMP2MMP14FAM111BADAMTS10ADAMTS17SH3PXD2BLTBP3ADAMTSL2GNPTABHPGD

Paper: PMC7488857
